Paper: PMC5539088
Source: Rummagene, which extracts columns of genes from supplementary tables. Genes are given as human symbols even where the study used another organism, and not in the table's order.

Column: Table_3.XLSX-AFR-Associations-Gene
Caption: Click here for additional data file
Genes (48): ABCC3 ALPL ARVCF AS3MT BAMBI BDKRB2 C20orf203 C9orf57 CLDN6 EEF1E1 EPB41L4B EPS8L1 FERMT1 FITM1 FREM1 FREM2 GALNT9 GGTA1 HAUS3 HMX2 IGDCC4 IMPG1 JCAD JPH1 LAMB1 LHFPL3 LILRA1 MCEE NEB NRP2 PRKAG1 PXMP2 RBM44 RMI2 SCNN1D SLC15A2 SLC35F4 SLC7A2 STRC SYT5 TAT TEX22 TLCD4 TNS1 VPS13B ZCCHC17 ZNF10 ZNF667

Column: Table_3.XLSX-AFR-Associations-Gene_ID
Caption: Click here for additional data file
Genes (49): ABCC3 ALPL ARVCF AS3MT BAMBI BDKRB2 C20orf203 C9orf57 CLDN6 EEF1E1 EPB41L4B EPS8L1 FERMT1 FITM1 FREM1 FREM2 GALNT9 GGTA1 HAUS3 HMX2 IGDCC4 IMPG1 JCAD JPH1 LAMB1 LHFPL3 LILRA1 MCEE NEB NPIPB2 NRP2 PRKAG1 PXMP2 RBM44 RMI2 SCNN1D SLC15A2 SLC35F4 SLC7A2 STRC SYT5 TAT TEX22 TLCD4 TNS1 VPS13B ZCCHC17 ZNF10 ZNF667

Column: Table_3.XLSX-EUR-Associations-Gene
Caption: Click here for additional data file
Genes (26): ACY1 APOC2 ATP23 B4GALT1 CD2 CDH2 CDH23 CLSTN2 CLTCL1 FAM110C FBXO27 HLA-DPA1 HLA-DQB1 HLA-DRB1 HLA-DRB5 LILRA1 LRRC37A MIX23 NPR3 PIK3CA PRODH SLC1A4 TMEM132B TMEM236 VANGL2 VARS1

Column: Table_3.XLSX-EUR-Associations-Gene_ID
Caption: Click here for additional data file
Genes (25): ACY1 APOC2 ATP23 B4GALT1 CD2 CDH2 CDH23 CLSTN2 CLTCL1 FAM110C FBXO27 HLA-DPA1 HLA-DQB1 HLA-DRB1 HLA-DRB5 LILRA1 LRRC37A MIX23 NPR3 PIK3CA PRODH SLC1A4 TMEM132B VANGL2 VARS1
